Paper: PMC4914699
Source: Rummagene, which extracts columns of genes from supplementary tables. Genes are given as human symbols even where the study used another organism, and not in the table's order.

Column: mmc2.xlsx-V_RSS_to_MACS2_peaks-Unnamed_0
Caption: JH, the second captures DJH and VDJH recombined sequences using JH-specific oligos (Figure 1A; **Data S1**)  Data S1. VDJ-seq Data and NGS Datasets and Analysis Parameters
Genes (6): SPI1 IRF4 CTCF PAX5 RAD21 MED1
